Paper: PMC9250552
Gene lists read by software from the paper's tables and supplementary files (Rummagene). Names were converted to human gene symbols, whatever the organism studied; row order is not kept.

Column: v1.xml-TABLE_1-Unnamed_10
Genes (7): APOC1 APOE BCAM CBLC CLASRP NECTIN2 TOMM40

Column: v1.xml-TABLE_1-Unnamed_11
Genes (7): APOC1 APOE BCAM CBLC FOXD1 NECTIN2 TOMM40
